Paper: PMC7066177
Source: Rummagene, which extracts columns of genes from supplementary tables. Genes are given as human symbols even where the study used another organism, and not in the table's order.

Column: 41598_2020_Article_61361.nxml--Gene_Symbol
Caption: the expression of 84 different genes associated with cell-cell and cell-matrix interactions (Supplementary Table **1**)  Differentially expressed genes between control and febrile temperature-treated WJ-MSCs as established using the Human Extracellular Matrix & Adhesion Molecules RT² Profiler PCR ArrayADAMTS 13COL11A1COL12A1COL14A1COL16A1COL1A1COL5A1CTNND2ITGA1ITGA8ANOS1LAMA1LAMA2LAMB1MMP2MMP3SPARCTGFBITIMP3VCANVTNADAMTS1ICAM1MMP1MMP12VCAM1
Genes (25): ADAMTS1, ANOS1, COL11A1, COL12A1, COL14A1, COL16A1, COL1A1, COL5A1, CTNND2, ICAM1, ITGA1, ITGA8, LAMA1, LAMA2, LAMB1, MMP1, MMP12, MMP2, MMP3, SPARC, TGFBI, TIMP3, VCAM1, VCAN, VTN
